Paper: PMC10852021
Gene lists read by software from the paper's tables and supplementary files (Rummagene). Names were converted to human gene symbols, whatever the organism studied; row order is not kept.

Column: sxad085_suppl_supplementary_figures_s1-s15_tables_s1-s5.docx-0-Gene
Genes (30): APEX1, ATG3, ATM, BAX, BECN1, BID, BRCA1, BRCA2, CCNB1, CCND1, CDK1, CDK6, CDKN1A, CDKN1B, EFS, ERCC5, FANCA, FANCI, FAS, H2AX, LIG4, MGMT, NHEJ1, RAD51, TP53, XPC, XRCC1, XRCC4, XRCC5, XRCC6

Column: sxad085_suppl_supplementary_figures_s1-s15_tables_s1-s5.docx-1-Unnamed_1
Genes (19): ATM, BAX, BRCA1, BRCA2, CCNB1, CCND1, CDK1, CDKN1A, CDKN1B, EFS, FANCA, FAS, LIG4, NHEJ1, RAD51, TP53, XRCC4, XRCC5, XRCC6

Column: sxad085_suppl_supplementary_figures_s1-s15_tables_s1-s5.docx-2-1
Genes (24): APEX1, ATG3, BAX, BECN1, BID, BRCA2, CCNB1, CCND1, CDK6, CDKN1B, EFS, ERCC5, FANCI, FAS, H2AX, LIG4, MGMT, NHEJ1, RAD51, TP53, XPC, XRCC1, XRCC4, XRCC6

Column: sxad085_suppl_supplementary_figures_s1-s15_tables_s1-s5.docx-3-
Genes (8): BAX, CCNB1, CCND1, CDKN1B, FAS, RAD51, TP53, XRCC4

Column: sxad085_suppl_supplementary_figures_s1-s15_tables_s1-s5.docx-4-1
Genes (21): APEX1, ATG3, BAX, BECN1, BID, BRCA1, BRCA2, CCNB1, CCND1, CDK6, CDKN1B, EFS, FAS, H2AX, LIG4, MGMT, NHEJ1, RAD51, TP53, XRCC4, XRCC6
